Source: Rummagene, which extracts columns of genes from supplementary tables. Genes are given as human symbols even where the study used another organism, and not in the table's order.

Genes (5): RPS5 TBP TET1 TET2 TET3
Column: 13287_2020_2047_MOESM4_ESM.docx-0-Target
Caption: and quantified using a NanoDrop spectrophotometer. One microgram of total RNA was treated with RQ**1**  Additional file 4: Supplemental Table 1. Oligonucleotide primers used for RT-qPCR. Supplemental Table 2. Oligonucleotide primers used for bisulfite PCR. *Primer sequences obtained from [15]. Supplemental Table 3. Transcript targets for custom RT2 Profiler qPCR Array

Genes (80): ACVR1B ACVR2A ALPL BMP4 BMPR1A CCNA2 CCNE1 CD44 CDC42 CDH1 CDH2 CTNNB1 DPPA2 DPPA5 DUSP6 EED EPCAM ESRRB EZH2 FGF5 FGFR1 FGFR2 FOXD3 FUT9 FZD7 GBX2 IL6ST JARID2 KDM6A KLF4 KLF5 KRT14 KRT7 LEFTY2 LIFR LIN28A LRP5 MECP2 MSN MYBL2 MYC MYCN NANOG NCAM1 NODAL NR0B1 NR5A2 OTX2 PECAM1 POU3F1 POU5F1 PRDM14 SALL4 SETDB1 SMAD1 SMAD2 SMAD3 SMAD5 SMARCA4 SOCS3 SOX17 SOX2 SOX3 ST3GAL2 STAT3 SUV39H1 TBX3 TBXT TCF3 TERT TGFB1 TGFB2 TGFBR1 THY1 TRIM28 VIM WDR5 ZIC2 ZIC3 ZSCAN10
Column: 13287_2020_2047_MOESM4_ESM.docx-2-Gene_Symbol

Genes (77): ACVR1B ACVR2A ALPL BMP4 BMPR1A CCNA2 CCNE1 CD44 CDC42 CDH1 CDH2 CTNNB1 DPPA2 DPPA5 DUSP6 EED ESRRB EZH2 FGF5 FGFR1 FGFR2 FOXD3 FUT9 FZD7 GBX2 IL6ST JARID2 KDM6A KLF4 KLF5 KRT14 KRT7 LEFTY2 LIFR LIN28A LRP5 MECP2 MSN MYBL2 MYC MYCN NANOG NCAM1 NODAL NR0B1 NR5A2 OTX2 PECAM1 POU5F1 PRDM14 SALL4 SETDB1 SMAD1 SMAD2 SMAD3 SMAD5 SMARCA4 SOCS3 SOX17 SOX2 SOX3 ST3GAL2 STAT3 SUV39H1 TBX3 TBXT TCF3 TERT TGFB1 TGFB2 TGFBR1 THY1 VIM WDR5 ZIC2 ZIC3 ZSCAN10
Column: 13287_2020_2047_MOESM4_ESM.docx-2-Alias

Genes (79): ACVR1B ACVR2A ALPL BMP4 BMPR1A CCNA2 CCNE1 CD44 CDC42 CDH1 CDH2 CTNNB1 DPPA2 DPPA5 DUSP6 EED EPCAM ESRRB EZH2 FGF5 FGFR1 FGFR2 FOXD3 FUT9 FZD7 GBX2 IL6ST JARID2 KDM6A KLF4 KLF5 KRT14 KRT7 LEFTY2 LIFR LIN28A LRP5 MECP2 MSN MYBL2 MYC MYCN NANOG NCAM1 NODAL NR0B1 OTX2 PECAM1 POU3F1 POU5F1 PRDM14 SALL4 SETDB1 SMAD1 SMAD2 SMAD3 SMAD5 SMARCA4 SOCS3 SOX17 SOX2 SOX3 ST3GAL2 STAT3 SUV39H1 TBX3 TBXT TCF3 TERT TGFB1 TGFB2 TGFBR1 THY1 TRIM28 VIM WDR5 ZIC2 ZIC3 ZSCAN10
Column: 13287_2020_2047_MOESM5_ESM.xlsx-normalized_values-geneid
Caption: RT2 Profiler PCR Array experiments in this study are included in Supplemental Data File **1**  Additional file 5. Metadata and normalized values

Paper: PMC7725121
